Paper: PMC8846631
Gene lists read by software from the paper's tables and supplementary files (Rummagene). Names were converted to human gene symbols, whatever the organism studied; row order is not kept.

Column: PSP4-11-240-s002.xlsx-Sheet1-Table_S8_50_most_upregulated_genes_in_XL147_compared_to_DMSO_ranked_by_FDR
Caption: The 50 most upregulated and downregulated genes ranked by FDR are highlighted in Tables **S8**  Table S8  Click here for additional data file
Genes (50): MT-ND1, MT-ND4L, LTBP2, SPEN, MTCL2, MYH9, ZFP36L1, KMT2B, MT-CYB, L1CAM, OGT, LRRK1, HBEGF, KMT2D, TLN1, MT-ND4, SMARCC2, KDM6B, ITPR3, NCOR1, CD274, LAMC2, SPTBN1, MT-ATP6, PPL, SREK1, HIP1, MT-ND5, CCN2, MKI67, ADAM19, PODXL, SRCAP, NKTR, CD44, SRRM2, PRRT4, BCL9L, PRRC2B, NID2, ZNF609, ABCA1, MT-ND6, MT-ATP8, NT5E, FLNB, RRBP1, STC2, NBPF14, KMT2A

Column: PSP4-11-240-s008.xlsx-Sheet1-Table_S9_50_most_downregulated_genes_in_XL147_compared_to_DMSO_ranked_by_FDR
Caption: most upregulated and downregulated genes ranked by FDR are highlighted in Tables S8 and **S9**  Table S9  Click here for additional data file
Genes (50): BPGM, TFPI2, ASS1, TNNC1, H2BC21, CHMP1B, SLPI, GPR87, ITGB8, PPP1R2, MAT2A, STEAP4, RSAD2, PTGES, FZD4, CIRBP, AQP3, TMX4, SAT1, NIPAL1, LBH, TXNIP, COX6C, PDE4D, TRIAP1, TRAM1, TMEM14B, ABCA12, ZC3HAV1, PRSS23, TP53I3, OASL, COXFA4L3, BTG2, SLC15A2, TLE4, WARS1, SLC30A1, LANCL2, GALNT12, TM7SF3, GNG11, ISCA1, IGFL1, ISG20, RAET1L, F2RL1, TFRC, CCL5, NR3C1

Column: PSP4-11-240-s010.xlsx-Sheet1-Table_S5_DsiRNA_and_primer_sequences
Caption: TriFECTa kits from IDT (Coralville, IA), each containing three pre‐designed DsiRNAs per gene (Table **S5**)  Table S5  Click here for additional data file
Genes (12): RPL21, SYVN1, RPL9, RPL19, RPL18A, RPL12, RPS10, RPL5, RPS5, RPL32, RPS8, RPL11

Column: PSP4-11-240-s009.xlsx-Sheet1-Table_S10_DeMAND_output_for_XL147_RNA-sequencing_query
Caption: yielded a rank‐ordered list of potential genes contributing to the mechanism of XL147 (Table **S10**)  Table S10  Click here for additional data file
Genes (386): MYL3, UBE2I, PRKAR1B, RPS15A, RPL35A, CCT3, UBA52, MYH9, HSP90AB1, PPP2R1B, WNK3, HSPA5, IL1B, UBQLN2, CCT5, BCAP31, CALR, CSNK2B, PRKACA, EDN1, TCP1, RPS8, AGFG1, CSE1L, CISD3, PTGES3, ADORA2B, PANX1, SYK, OS9, ERLIN2, FCHO2, PSMB3, PSMD12, RPS12, NECAP2, PSME2, PSMC2, NHERF1, MYO5B, RPL18A, PSME3, CLTC, SERPINA1, PRKACB, BCKDHB, DNAJA1, PSMC3, LDLRAP1, RPL21, EMD, DNAJC6, ARPC2, USP19, PSMD9, CLDN4, REPS1, DVL1, EEA1, VIM, OCRL, SRC, IGF2R, STX6, KCNMA1, PIKFYVE, PRKAR2B, PSME4, LRP2, RPS19, PSMB1, CLCN6, TTYH1, MT-CO3, PSMD8, UBE2J1, STUB1, PSMA7, FZD4, SLC26A6, PSMA3, RPL7A, ACTR3, CCT2, SNX18, MRPS7, AP2S1, SYT1, ERLEC1, RPL14, MYO6, CAPZA2, PKD1, NECAP1, CANX, TF, PACSIN2, GLRB, STAM2, RPL5, DNAJB12, ANO2, HIP1R, PRKCE, SLC12A2, SPICE1, TJP1, CFTR, IL7R, HSPA1A, GAK, RPL9, ARPC1A, DNAJB1, LDLR, FLNB, VAMP4, TRIP10, SNAP23, NEDD4L, P2RY2, VAMP8, SQSTM1, SGPP1, HSPA4, AP2B1, PSMB9, WNK4, BEST1, PRKAB1, DERL1, PSMA2, ITSN2, KRT8, MT-CO1, RPLP0, HGS, RAB11A, PSMD14, EPN1, RPL23A, VAMP7, CSNK2A2, PPP2R1A, SGK1, SLC4A8, RPS16, ITSN1, SYT8, PSMB10, RPS25, AP2A2, PSMC5, ABCG2, CLCC1, TFAP2A, PSMA6, AP2M1, TLR4, IL6, BIN1, YBX2, REPS2, STON2, PSMB6, PRKAB2, TARDBP, UBB, PSMD2, BCKDHA, ACTR2, ADRB2, PSMD6, RPL10A, ENG, RPS23, PSME1, SLC9A1, CLCN3, DVL2, RPS24, ARRB1, OSTF1, SMN1, CLTCL1, SLC26A2, PSMB2, KRT18, PRKCA, FNBP1L, FNBP1, CISD1, CBL, HSP90AA1, PSMD5, SLC26A1, PSMB8, BAG1, RPS5, PSMB4, ARRB2, CLIC4, PSMC1, SH3KBP1, NOA1, ARPC3, RNF185, GORASP2, PSMB7, STIP1, RPL11, PIK3C2A, MT-CYB, SEL1L, FLNC, PTEN, CLCN5, ERLIN1, LPAR2, CCT4, PSMC4, MT-CO2, TFRC, CLCN4, RPS26, SLC4A2, KCNQ1, RAB5C, HIP1, GAPDH, AMFR, AHCYL1, NEDD4, DAB2, SMN2, CLCNKB, CLCN2, SLC4A7, CCL5, RAB5A, VAMP3, DERL2, RPS13, RPL37A, TTYH2, SLC9A6, RDX, CHEK2, TTYH3, RPL23, SMOX, PDZK1, SLC9A2, BRCA1, EPS15L1, DNM1, PSMD7, EGFR, TGOLN2, RAB3B, HSPA8, USP10, PSMA1, DERL3, JAK1, RHOQ, KCNN4, PSMF1, XK, SYNJ2, USF2, SYNJ1, POLG, SEC61A1, PSMA5, EPN2, RAB5B, ANO1, CCT7, RPS10, MYLK, SNX3, PSMD3, SH3GL1, BAG2, GOPC, ABCF3, USP14, UBE3A, AQP3, RPS27A, CLTB, PRKAG2, ACTB, RPS4X, PSMA4, HSPBP1, PSMD1, PRKAA1, MAP2, SCARB2, EPHX2, SLC2A8, HSPB1, ARPC4, STX1A, STX4, RPL19, CALU, ATP8B1, YWHAG, HNRNPM, U2AF2, GABRP, AHSA1, DNAJC5, SCNN1A, M6PR, CLTA, ABCC10, RPS6, CLIC5, RNF5, AAK1, SLC4A4, GNB1, AVPR2, NME1, YWHAZ, CREB1, STAM, FLNA, PRKAA2, CTTN, STK39, SNX9, ITPKB, CLIC3, RPL24, NHERF2, CXCL8, DNM2, RPS17, RPL36, SMPD1, GAPVD1, PSMB5, WDTC1, PSMD11, CCT6A, ANO6, DNMT1, RPL15, TRPV4, COMMD1, SLC9A3, UBE2S, TP53, PSMC6, WNT5A, VDAC1, WASL, PSMD10, PRKAR2A, HDAC6, EPS15, PRKAR1A, CLCN7, STON1, ARPC1B, RPL32, PSMD4, VAMP2, VCP, LMTK2, PACSIN3, AP2A1, RPS3A, PACSIN1, PICALM, UBC, CLIC1, PSMD13, EZR, PRKAG1, ARPC5
